Gene lists read by software from the paper's tables and supplementary files (Rummagene). Names were converted to human gene symbols, whatever the organism studied; row order is not kept.

Genes (71): RPL24, RPS13, RPL27A, RPL38, RPL11, RPL3, RPS16, RPS27A, RPL7A, RPL18, RPL21, RPL15, RPS28, RPS17, RPL7, RPL12, RPS6, RPS2, RPL27, RPL30, RPL35A, RPS9, RPL28, RPL9, RPS25, RPL37, RPL13, RPS5, RPL31, FAU, RPL36, RPL29, RPL19, RPL10, RPS12, RPS7, RPS3, RPS18, RPS20, RPL8, RPL10A, RPL35, RPS8, RPL5, RPL14, RPS3A, RPS14, RPL32, RPS21, RPS24, RPS27, RPL23, RPS19, RPL6, RPS29, RPL22, RPL4, RPLP2, RPSA, RPL36AL, RPS15A, RPL34, RPL18A, RPS4X, RPL37A, RPS23, RPL22L1, RPL26L1, RPS15, RPL23A, RPS11
Column: 41467_2021_26879_MOESM9_ESM.xlsx-Fig_S6f-j-Gene_names; 41467_2021_26879_MOESM5_ESM.xlsx-Table_2-1-Gene_names
Caption: sulfate and quantified 11,451 proteins with 9565 proteins passing our selection criteria (Supplementary Data **2**)  Supplementary Dataset 2

Genes (2019): FLNC, CTPS2, DEK, TERF2IP, TTC38, UBE2K, COL1A2, TRAPPC4, C2orf76, NDC80, PIN1, NT5DC2, LRSAM1, BAG5, SPART, TRMT112, GRIPAP1, CDC37L1, PELO, SLC4A1AP, SPARC, RCC1L, IVD, TBC1D23, ACSS2, SRP14, SPR, ZFAND1, COPB1, FEN1, CLUH, NME1, TRAPPC2L, SMAD4, GRSF1, OGFOD1, NUP62, MAPK3, OXCT1, IRF2BPL, FKBP3, PTPN12, TOM1L1, TXLNG, MSH2, EIF2S1, RPS12, METTL2B, SMYD5, PPM1F, SSU72, ATP6V1A, RTRAF, TCEA1, PITRM1, NUDT16, AASDHPPT, ETHE1, CELF1, NMD3, MTM1, NUP160, DDX17, PHAX, PPP1R12C, ACAT2, YTHDC1, EDC3, DIS3L2, RPS14, RBM25, VPS4B, HNRNPH3, PPP3CB, SIRAL1, DENR, RTCB, SMS, HIBCH, ERP29, BCAT2, EXOC7, DDI2, ANKRD28, EIF4G1, MCM7, DOHH, RPS15A, MYH10, DECR1, PML, TTLL12, CTTNBP2NL, HSPD1, WDR43, TXNL1, TRIM25, PRPF19, RAB8B, LSM12, MGME1, ANXA5, CTSB, USP8, ATXN2, EARS2, NAXE, RACK1, SP3, AAMP, PDIA6, CSNK1A1, ARPC3, UCKL1, CIP2A, TRAP1, NOB1, ZNF185, STK24, ILK, GPKOW, SAE1, LPP, AS3MT, MAT2A, HECTD1, RNF40, NMT1, PPIF, BCL10, BZW1, PDLIM7, UTP25, HCFC1, STAM2, GABPB1, PCYT2, PREP, NUBP1, PSMD3, SLC7A6OS, PPM1B, VPS45, TGFBI, NUP155, QTRT2, SEC13, CSTF2, BLVRB, PSMD2, TBC1D17, ELOF1, PRUNE2, WDR1, SNTB1, HMGCL, EIPR1, PRMT7, OTUB1, CFL2, UTRN, TRMT11, PTGES3, YWHAZ, HDLBP, NUP107, EIF2D, IFT27, RNMT, CARM1, UBA3, PPP1R18, FLAD1, CUL2, CAMSAP2, TRAPPC6B, NLN, PCBP1, ACIN1, ME2, YWHAQ, NAP1L1, FHL2, NAA25, MAPK12, FBLIM1, SSB, HNRNPM, SETD3, PSMD8, EIF2B5, FARSA, FH, CBFB, NF2, LXN, HOMER3, STRIP1, FXR1, AIMP2, APPL1, TXNL4B, ILF3, GLMN, GID8, PRXL2B, TPMT, DLAT, PIP4K2C, RAB11B, EIF3D, IDH3A, AP1G1, GDI2, CHD4, SRRM1, COPB2, POLDIP2, CTSH, HGH1, LAMTOR1, GIPC1, GSTZ1, THOC2, LACTB2, SGTB, PPP6R3, BOD1L1, DCUN1D1, SBDS, KDM3B, CTBP1, UBR1, DYNLT1, THBS1, PIP4K2A, HDHD5, HSPA2, RABL6, POP1, VPS37A, ANXA3, VPS26B, SWAP70, DIAPH1, DUT, SMU1, CLTC, POLE3, RPS23, GSTM2, TBC1D15, CPSF2, LRRC40, FABP5, PLS3, PPP2R1A, CDKN2AIP, IAH1, EXOC5, SMC3, HNRNPU, RPS7, GFM2, PICALM, AP3D1, HMGCS1, MCM2, LYPLAL1, TIA1, PUS7, NUB1, TOR1AIP1, C12orf57, ARFGAP2, GAPVD1, SASH1, AKT1, EPB41L2, STK10, VRK1, RFLNB, SH3BP5L, FKBP2, PRDX6, MVD, RNF220, HIBADH, KCMF1, GSPT2, PDE5A, GMDS, MYO18A, PGGT1B, ADD1, UCHL1, KIF11, GTF2E2, STK26, MYH9, XRN2, OSTF1, SCG3, PYCR1, SEC24C, PDIA5, RPL10, NUDT11, PNN, PHGDH, NT5C, HDIP1, PPP2CA, CDC37, CCNB1, POGLUT3, UBR7, MAP7D3, GPX7, COPZ1, ITSN1, RPS8, SF3B5, BAX, NUDCD2, EIF3M, CCDC9B, RFC2, HDAC1, SNRPA, BIRC6, RPL19, DAXX, QNG1, ADRM1, DCTN3, ACTR10, PCCB, DDX39B, TLN2, MCM6, RPL13, PLIN3, PPM1G, IQGAP1, STIP1, ADK, UBTF, GMPS, DHFR, MAP2K1, EEF1G, EIF3F, PDHX, DYNC1LI1, TBCC, ARID1A, MTPN, RTF2, CMBL, CHMP1B, PNPT1, EMG1, PPID, DDX23, CPNE1, FSD1, PRP4K, RBIS, VPS4A, METAP2, NUP205, SF3B3, APP, CPNE3, LRRC59, TUBB8, KHDRBS1, HNMT, PIP4K2B, HSPA14, SNRNP40, RPS25, TPI1, ACAA2, FSCN1, PTBP1, LAMC1, CCT2, IPO4, COMMD3-BMI1, WDR44, DDX19A, MRPS31, IARS2, FKBP5, TCOF1, SYNRG, CHRAC1, USP14, BROX, DLG1, ADPRS, PRKCD, NUDT2, COPG2, DHX15, CRBN, GTPBP1, COPA, AP2S1, MACROD1, UBA1, PLEKHO2, SSBP3, JMJD6, SP1, MCEE, EIF4A2, COPS7A, KIF3B, PAK1, ADISSP, EEF1B2, WASF2, MMUT, PEF1, AIDA, ALDOC, GNAI2, COL6A1, PLBD2, KRAS, STAMBP, PPP2R2A, EDC4, ASL, DCK, SNX1, DPYSL2, PSPH, PPP1CA, DYNC1H1, IDH2, PRPS2, IK, MTREX, CRTAP, SLIRP, TXNDC5, SH3KBP1, MTHFD1L, USP48, SRM, TAX1BP3, PLD3, ELAC2, ZC3H18, LAMB1, LSM14B, MAPK9, TYW5, SYAP1, CDC73, CPT2, SEH1L, TRIM28, PPP1R12A, TNRC6B, PDXK, MCMBP, CNOT1, RPL24, ARPC5, CERT1, BAIAP2L1, POR, TBL1XR1, PAFAH1B3, ASPSCR1, DDX42, DKC1, RPS9, HSPA4L, NIF3L1, RPL35, PAPSS2, DCAF7, CPSF3, SORD, UBL7, MAGED2, RPL35A, PRKCI, CAMK2D, CZIB, GLB1, ATP6V1D, IWS1, PCBP2, MYL9, GSKIP, SPDL1, KPNA2, RUVBL1, NAP1L4, UNC119B, VPS25, MSN, DPH5, STXBP3, HSD17B10, TXNL4A, AACS, SRSF4, PBDC1, RPA1, PTPN11, CTNNA1, USP5, INTS9, EIF5, COPS5, ILF2, RALGPS2, PRMT5, RAB13, RAPH1, UBL5, CORO1B, PFKM, TJP2, PAIP1, PMM1, RECQL, CSK, SH3PXD2B, HDAC7, SFPQ, DTYMK, POLR1C, RPS3, GLTP, ROCK1, SERPINB6, OGT, CRABP1, FKBP14, ACAA1, POFUT2, DDX6, GGPS1, SPRYD4, HNRNPUL1, SEC23A, MCM5, PPT1, ADSL, RAB6A, MPST, ARRB1, PEPD, HNRNPF, PSAT1, ARF5, PLRG1, FGD1, NAA10, EIF2B2, DDA1, TSFM, JUP, NARS1, NUP214, RPS24, MMAB, PPP1R21, TRIP6, PBK, PCM1, MRI1, TP53RK, ROCK2, DST, GART, COASY, PLCB3, TXNDC12, RPL36, FERMT2, EML1, CIAO1, LTA4H, PTPN23, PDPR, REPS1, ASMTL, PLOD3, ARPC1B, TJAP1, PPM1A, S100A10, PPA2, NRDC, RIMOC1, MCM4, CAPRIN1, ARMC8, SND1, NT5DC1, RNF20, CAPN1, HGS, EIF2AK2, MYO1B, PRKCA, METAP1, SNW1, CDC42BPB, FDXR, MACF1, CLASRP, UBR2, AHCYL1, PRMT1, ELP2, NFYC, MCCC2, FOCAD, CLPX, MYO6, PPIL1, SNRPD1, RBBP7, DBN1, IST1, IGF2BP1, LUC7L2, TTC9C, PDE12, PLOD1, BLM, LARS2, EIF3C, RPS6KA3, C11orf68, MAGI1, TRAPPC8, CYFIP1, POLR2B, PMPCB, OPA1, ATP6V1G1, ZC3HAV1, ACADSB, PRKAR1A, NASP, TOX4, KIF23, GPI, MAP1S, ADA, HK2, EEF2, THG1L, NSF, HARS2, NIT2, RFX1, BIN1, HADHB, CAPZA2, RNF25, RPS3A, TTL, PSMD1, SH3D19, ASS1, RBM8A, DNM1L, LCMT1, SNX2, RPS20, RSRC2, SCP2, TATDN1, NFU1, UBE2V2, RMDN1, ATG3, CNN2, TPP2, ATXN10, RFC4, MTMR6, CLIC1, SF3A1, COMMD1, KPNA6, CSNK2A2, CMTR1, HSPA5, AMDHD2, MED20, CORO1C, SBNO1, RPAP3, AAR2, RNASEH2A, DNAJB1, NSFL1C, PFN1, RNF2, TCERG1, CTR9, TUBB2B, MRE11, HSPA6, FIS1, GMPPA, METTL26, NOSIP, DIP2B, NCKAP1, GSPT1, CNN3, UGGT1, AP2B1, CBL, EIF1, WASF1, SSRP1, COMMD10, TOMM70, GNB1L, SH2D4A, BAIAP2, RGS10, PKN1, NT5DC3, GSN, GSTM3, RCC2, ACAP2, SRI, PSMC5, RAB8A, MAPKAPK3, IFIT3, PPP5C, CAD, BRCC3, RRAS2, GGCT, SH3GL1, UFD1, CSTF2T, TRIM21, NEDD8-MDP1, FN3KRP, XRCC1, FABP3, LRBA, CHKB, GPHN, GBE1, ME1, FCHO2, AMPD2, RRM2, AP1B1, PRDX5, DCTD, USP47, PNPO, SKIC8, DHRS11, FUCA1, DIS3, EPS15L1, ALDOA, EEF1D, CAP1, ELP1, PPL, RAD50, RRAGC, TRIOBP, DR1, DTNBP1, OPLAH, GALE, RANBP2, OXR1, NRBP1, SF3B2, SNU13, CCT6A, PPP2R5E, HAT1, ID1, EIF1AD, BPHL, UMPS, LIN7C, HSPBP1, FLNB, PDIA3, PGM2, PSMC4, MCTS1, ITFG2, CCDC117, CHERP, YWHAH, GRPEL1, WRAP53, TAGLN2, COA7, ENO2, PSMD5, ANP32E, TBCEL, OTUD7B, EZR, SPAST, VASP, DNAJC10, EML2, PSPC1, PSMC3, MVB12A, TUBB4B, IMPACT, RUVBL2, WDR70, UBA2, RHOA, AP3M1, MED15, NCK1, UBFD1, GNAS, SF3B6, DLGAP5, FKBP15, THOC5, ABI1, S100A16, C2orf69, COLGALT1, HADHA, ARF4, UBE2G1, NISCH, NTAN1, VPS26A, PPIE, NQO2, COTL1, ANP32B, MORF4L2, S100A4, HARS1, MAPK14, NUDT9, CNDP2, DDAH2, NAMPT, SNRPA1, NT5C3B, VWA5A, PAK2, IDE, TIMM44, HIF1AN, ARFIP1, LIMS1, ACAT1, TRMT10C, ARIH1, LDHA, CIRBP, CCT4, MCM3, TRMT6, GLUL, QTRT1, EIF3B, ERO1A, GLO1, GALK2, UBE2M, PES1, PYCR2, HSD17B4, RPL22, QDPR, CDK2, YTHDF3, SRRT, WDR12, XPNPEP1, CHMP3, TRMT1, EPN1, CCDC91, RAB14, SLK, RSU1, URI1, XRCC4, ADAR, FADD, AKR1B1, PIH1D1, CBR1, PA2G4, UCHL3, EIF4A3, LONP1, USP15, UBE3A, HIP1, NAPG, PGM3, CCAR1, MAD1L1, PLPBP, ASH2L, MTHFD2, EIF4A1, EXOSC2, SMC2, ECHDC1, TWF1, CPSF7, IFT25, WDR77, FLNA, GRHPR, C1orf198, MEMO1, TSR1, TUBB3, RBBP9, PLEC, HEMK2, PSMD6, PYCR3, EIF3J, RRM1, UBE2Q1, HTATSF1, ELOB, GPS1, DCTN2, PGM2L1, MB21D2, PPP1CC, ARID1B, MAD2L1, DPYSL4, LARP1, ENO1, ATG16L1, UBA6, RO60, THYN1, ACTN4, CNOT4, HINT2, PFAS, SDF2L1, PLCG1, RABGGTA, SMC4, C11orf98, G3BP2, ROBO1, LUC7L3, PACSIN3, OTUD6B, VCL, GMPPB, RPS17, VPS33B, DHX9, MAP1B, ENOPH1, ACADM, CLIP1, ZPR1, CCDC43, DDX3X, GINS4, YTHDF2, YWHAE, GRK2, PPP6C, TRIP10, CUL1, SNF8, UNC45A, CTSV, UBE2Z, CTPS1, THOC3, RPL27A, RABGGTB, SNX9, CDKN2A, ERAP1, FUCA2, FAM120A, GTF2F2, RPS16, FBXO22, PTK7, RFK, HINT3, UBE2V1, HSPB1, EXOSC8, BPNT1, TXNDC9, TBC1D8B, SEC16A, RNASEH2B, PSMD10, DNAJC7, ARHGEF18, ARMC1, ALDH1A1, TRNT1, GSK3A, RASA1, PAFAH1B2, CSTF1, IPO5, UBLCP1, BLOC1S6, POLR2H, SNX3, CTBP2, DDX39A, PUM1, CCS, SLTM, RPL9, PRPF3, GATD1, NQO1, PSMD13, DPYSL3, KIF5B, CSRP2, PSMD14, BCKDHB, SAP18, PFKP, DDX1, CALR, RPL5, NUP133, FDPS, POLA2, DDB2, FNTA, PARP1, FNBP1L, RNH1, OCRL, SF3A3, CTNND1, OGDH, ANKHD1, CPNE2, MTHFD1, CTH, PRPF40A, ALDH7A1, NANS, DHX38, PFN2, STAT3, FKBP4, NUP54, GDI1, NAPA, PDLIM4, DHTKD1, CC2D1A, HNRNPH2, XRCC6, CHID1, HIRIP3, U2AF1, SERPINB9, CAND1, PPP1CB, EHD4, DNAJC3, PSME2, ACTR2, SUPT16H, TST, STRAP, PITPNB, LRP1, NONO, NUDT3, COMMD6, RPS5, CRABP2, MTA1, POGLUT2, DHPS, PAIP2, SUPT4H1, CLNS1A, AP2M1, RPS19, RBPMS, PURB, CLTCL1, MTRES1, DCPH1, CASK, BOP1, MKLN1, APRT, PSMD12, NUP153, NUDT1, PPIH, SART3, THTPA, SMARCC2, GALM, TTC4, RAB18, SNRNP200, RIPK1, PPA1, AARS1, EIF5B, UAP1, ARHGAP1, PYGL, HNRNPA2B1, PSME1, NFS1, MICALL1, U2AF2, LIG1, BUD31, PMVK, EPS8L2, DDX21, NUP43, RBM17, SERPINB1, ANXA6, GLS, ADI1, IGF2BP2, HNRNPK, CLN5, WDFY1, MYO1C, RABGAP1, PFDN5, CHORDC1, API5, RPS11, SCRN1, SEC31A, EHD3, MPRIP, RBM26, DNAH10, NUP85, CTSA, NAA35, TBCB, CAPZA1, DNAAF10, PLOD2, TARS1, HEXA, XIRP2, INTS13, PDS5A, SKIC2, TAGLN, ABI2, METTL3, EIF3A, PGD, CNOT2, SUCLG1, NHSL3, GLOD4, RPRD1B, GCLM, EIF2A, ANXA11, LTO1, ZC3H15, TRAPPC3, BKGD, FTO, PTAR1, TRIP13, SCFD1, DDAH1, CCNH, GTF2F1, YRDC, ZNF622, PDCD6IP, RDX, ACO2, GFPT1, ZC3H4, ATXN2L, IDH1, XRCC5, PSMD11, ELMO2, DUSP3, G3BP1, FPGT, FAF1, C1QBP, RPS2, FHL3, EIF4G2, PTK2, GGA1, MAT2B, AIP, ARHGDIA, NT5C2, BRK1, EIF2B1, EXOSC5, MTMR1, POLA1, MDC1, YAE1, RCN2, HSPA8, EIF3H, ARHGEF28, CKAP5, PABPN1, MAP3K7, CNN1, MYL6, RPL36AL, CBS, SIRT5, POLD1, ASF1A, OSBPL9, CCT3, CTNNB1, EIF3E, PHF3, SCLY, PPFIA1, TNPO3, RBBP5, ETF1, AK4, MAP2K4, CUL3, G6PD, NXN, RPS15, YWHAB, ERI3, MEAK7, GFPT2, NAGK, ATP6V1H, PAPOLA, HSP90AA1, MAPRE1, UFC1, ARIH2, RARS1, GSTP1, UGP2, PRKAR2A, PPP1R7, NCAPD2, DPP8, CLPP, PGK1, PCCA, SUCLA2, MAP4K4, ERP44, TOLLIP, TSLIG3B, RPSA, NDRG3, DNMT1, EPS15, RAB34, GSS, SNRNP70, ACBD3, KPNA4, NUDC, YWHAG, ELOC, PDHB, AHCY, GOLGA3, DYNC1I2, ARFGEF1, AIMP1, BCL2L13, VPS35, RABEP1, NAGA, NUP37, SF3A2, UBE2S, ENAH, MOCS2, RTCA, BCAT1, NDUFV1, GPATCH8, PSMD4, RPL21, THUMPD1, RMC1, RANGAP1, TBC1D24, NUP50, ANXA4, FNBP1, THOP1, ACP1, FHL1, ARAP1, TLN1, ECHS1, GSTO1, COPS7B, PRPS1, RPL30, QKI, DHX29, MDH1, HSPH1, VPS36, NEK9, FASN, CUL4A, PDCD6, HDAC6, PDCL3, DCPS, MTHFS, NUFIP2, PXN, MATR3, UPF1, SRP19, AAK1, TNPO1, DRG1, ATP6V1E1, CS, SNRPB2, PPIL4, SNX27, OGA, ECI2, HNRNPA1, PDCD10, VPS29, PPP2CB, SF3B1, NCBP1, HBS1L, AK1, WTAP, POGLUT1, PSMC1, WBP11, PTPA, CAPN7, ACO1, SDE2, HK1, UBQLN1, ARHGAP12, ATP6V1F, PSIP1, PPP1R10, ACYP1, GORASP2, CCT5, CKB, ESS2, IGBP1, TUFM, SPC24, PRRC2C, SH3GLB2, ALDH1B1, FARP1, SMARCE1, TASOR2, TP53BP1, PPP3CA, CSE1L, LGMN, RAB35, KTN1, MIPEP, PXDN, RPL3, AIFM1, HSP90AB1, TTC39C, GOT2, CYFIP2, DDX5, COPG1, XPOT, EFTUD2, EIF3L, SUMO1, RAE1, PTP4A2, KLC2, TRMT5, CHMP2A, PMM2, WDSUB1, CIAO2B, KIFBP, LRRC47, DARS2, UBE2H, PUDP, FARSB, DIDO1, UBAP2, SUCLG2, RCOR1, LMCD1, NUDT4, PTGR1, PITPNA, PRAG1, ARHGAP17, IPO7, IRGQ, ABHD11, ETFB, ADD3, TES, HNRNPL, CIAPIN1, YARS1, DNAJC2, AVL9, CUL5, AIM2, GTF2E1, GBA1, HNRNPC, STXBP1, TACC2, RBM12, GAMT, PRKDC, TAOK1, KLC1, TRAFD1, NAA50, STK4, DAPK3, GOLGA4, COPS2, AP3B1, CSDE1, STAT1, KPNB1, BZW2, TIGAR, ATP6V1B2, TWF2, PPIB, IPO9, UBAP2L, TLK2, MID1, TAX1BP1, TALDO1, APLP2, PDIA4, PGM1, HADH, PPWD1, USP9X, DDX46, ALDH2, FRMD3, BPGM, RNF214, UBA5, CAP2, TUBB2A, ZC3HC1, CD2BP2, SEC24D, EIF3K, BRD3, TUBB, VPS52, HSPE1-MOB4, UBE2C, SRP72, RPL23, RAB21, MAPK1, METTL1, UBAP1, PACSIN2, NAE1, STUB1, PUS1, GCC2, MAPK8, COPS6, NEDD1, GTF2I, MAPKAPK2, APEX1, PUF60, ACLY, HPF1, SRSF6, DCTN4, PAF1, POLD2, SNX5, CREBBP, LHPP, ARPC2, YLPM1, TSG101, CDC42, MINDY3, DNAL1, TJP1, NBN, PTER, GEMIN5, MAP4K5, USP10, SUMF1, PRPF38B, MAP2K3, ZCCHC8, RAB5A, WASL, AURKA, SHMT2, RPE, NIBAN2, DRAP1, STAM, RPS13, CSTF3, SERPINH1, KARS1, PDLIM5, WDHD1, CUL4B, SDHA, POLR3C, SEC24A, PARN, TBCE, NCDN, DHX36, HDAC2, SMAD2, ACOT9, HDDC3, PSMD7, CTSD, PPAT, PHLDB1, KDM1A, CPD, AGPS, DRG2, ETFA, CPOX, ARHGEF10, PLAA, BCCIP, SMC1A, ALDH18A1, BCL9L, TOMM34, SORBS3, DYNLL1, CAPG, GANAB, ASAH1, DNAJC17, CARMIL1, FAM50A, RAI14, ARL8A, CASP7, CCAR2, SPTBN1, UTP14A, SEC23IP, ATG5, GABARAP, HSBP1, TXLNA, EIF3I, VCPIP1, HERC4, PCMT1, NHLRC2, TYMS, CYB5R2, CMPK1, CEP170, ATXN7L3B, QRICH1, ATP6V1C1, PTRHD1, NOAZFP, DDB1, TOR1B, NUBP2, GSK3B, PSMG1, MTMR9, SIRT1, CLIC4, NGLY1, PTGES2, CAPZB, RPL22L1, CARS1, ALDH6A1, FUBP1, PPP4R3A, ATIC, CDK6, PRMT3, DHX16, RABGEF1, ANXA1, SUPT5H, DPP3, ZFYVE19, TLE1, PYGB, PFKFB2, GLRX3, MYH14, LANCL1, COPS4, GALK1, ZC3H14, HEBP1, PFKL, B3GLCT, TMA16, AFDN, PDHA1, THUMPD3, PPME1, HSPA4, EXOSC6, WDR55, ALDH4A1, ALDH9A1, SMAP1, NIPSNAP1, TUBB4A, TMOD3, OGFR, CDC123, NIPSNAP2, STRN, LYPLA2, DPP9, HSPA9, ACTR1A, DNAJB11, MTR, ESD, GCN1, TUBA1B, MRFAP1, SRXN1, CD2AP, UBE4A, POFUT1, LRPPRC, CTSZ, GLRX5, EIF1AX, AP2A1, PANK4, DAZAP1, USP11, NFYB, DUS2, YARS2, MANBA, PRPF4, PREPL, OSBP, UCK2, NCAPG, ABCE1, HYOU1, RANBP3, COPS8, OSBPL1A, LANCL2, PKM, RTF1, LARS1, TBC1D4, AK3, SNX6, UPP1, NCAPH, DSP, TPR, ATE1, FBXL18, RIC8A, DNAJA2, CCT8, PCYT1A, PDRG1, YES1, BOLA3, RBM10, ARL8B, PPIA, CRYZL1, GUK1, TOM1, CFAP20, PCNA, VIPAS39, EML4, ADSS2, ASNS, UBE2I, TMEM106B, RRBP1, HUWE1, GNL1, MAP7, ITPK1, UBXN1, RBX1, VTA1, COPE, MIF4GD, PPP4R2, CCT7, DFFA, GNB2, IMPDH2, PCK2, ACTN1, FTSJ1, ABCF1, DCTPP1, COPS3, SRRM2, RNGTT, HEXB, RHEB, MTA2, CPSF6, UGDH, SH3BP1, BABAM2, USO1, CCDC88A, C5orf22, CFAP298, XPO5, SYNCRIP, EIF2S2, EOGT, GOLGA2, LSM14A, KPNA3, FGF2, PCTP, ACADVL, STRN4, PRDX3, DERA, NEMF, ACACA, GGA3, DNAJC9, ACTR3, BAG4, UFM1, CBX5, BICD2, RNPEP, STEEP1, NUDT21, RABEPK, GCDH, CHML, BLVRA, RB1, NUDCD1, UTS2, PAPSS1, KLC4, DSTN, LZTFL1, SRSF11, ANXA7, HNRNPR, LAMB2, BCAS2, TSLIG1, SUPT6H, PTGR2, CACYBP, THRAP3, VARS1, CHMP2B, NUDCD3, CWC27, SPAG9, BUB3, VPS37C, ATG7, DARS1, SNRPE, CPS1, UBE2O, PMPCA, HDHD2, PPCS, TSLIG3A, RPL37A, COMT, PSMC2, HINT1, CLIP2, NTMT1, RELCH, SEC23B, CDK11B, CDK5, MTMR2, NOLC1, CCDC25, FKBP10, ECH1, TNFAIP8, RAN, EEF1A2, ACTL6A, TBCD, AHSA1, ARHGAP35, LGALS1, RAB7A, AP1M1, PRPF8, WNK1, CRKL, STX7, ANKFY1, MICAL1, SRP54, LYPLA1, UBE2L6, FARP2, SNRPD2, NUP93, SHC1, NUMA1, RAB1A, PHF5A, IMPDH1, EIF6, OSGEP, CTDP1, NUP58, METTL13, P4HB, DNM2, MDH2, PSMC6, PSME4, TAB1, NUCLEOLIN, NPLOC4, NELFE, NADK2, GLA, CRYZ, CYRIB, SNX4, NUP98, HNRNPH1, RCC1, RPS4Y1, EIF2B3, ABCF2, SMARCC1, ANLN, HSDL2, ZFR, PPCDC, FLII, NUP88, KCTD9, OAT, PARVA, POLDIP3, GOPC, P3H1, PPP1R8, ACTG1, RNF114, RPP40, EPB41L3, OLA1, RBM14, SCRN2, RRP9, DYNC1LI2, ARL3, ACTR1B, HNRNPA3, AKR1A1, RTN4, NAA15, PRPF31, UBR4, XPO7, NDUFS1, NELFA, MMP14, KCTD10, GPX4, MRPS27, RAP1GDS1, RBM39, GFM1, XPO1, NSUN2, KYAT1, HSP90B1, NFATC2IP, FECH, IDH3G, TCP1, DECR2, AKR7A2, PRRC1, CANX, TBC1D13, PPP4C, CTNNBL1, MECR, USP7, GALT, EIF4E, EPRS1, RBM27, MSH6, ARHGEF7, IARS1, GET3, PABPC4, PAAF1, MMS19, MAPRE2, STRN3, BSDC1, NSMAF, IDH3B, ARCN1, USP39, PGP, DOCK10, TIPRL
Column: 41467_2021_26879_MOESM6_ESM.xlsx-Table_3-1-Gene_names
Caption: in the transition analysis (Fig. 2e) and an outlier in the progression analysis (Fig. **3**)  Supplementary Dataset 3

Genes (1765): KIF2C, RPL24, DNAJC8, RPL38, LIN7C, CHEK2, COPG1, TYMS, STK24, RPAP3, GTF2I, HYOU1, BLOC1S2, OTUB1, MRPS27, HADHA, MAPKAPK3, USP7, SRP9, NUDT3, GSPT1, ATIC, PSMG1, PFDN1, DNAJC9, GLRX3, NAA15, SRM, IPO11, CPSF7, UBA1, YWHAE, VASP, EIF4G2, CCT5, PFN1, PRRC2A, FLAD1, LGALSL, RPL22L1, UBE2V2, ARHGEF1, PITPNB, PPP1CA, PACSIN2, BYSL, RABL6, PSMD13, KDM3B, PSME4, TSLIG2, ZNHIT3, SFN, GSN, RPP25, VAT1, PLPBP, NUP214, HDHD5, XRCC4, CCT4, ATP6V1A, PLIN3, PSMD2, HNRNPA0, CKS1B, ABCF2, ARF3, SUPT5H, STK39, RPS19, PALD1, DIS3, RPL9, DDX17, PBDC1, NDUFS3, AAK1, GNAS, NUDCD1, HMOX1, CTTNBP2NL, TLN1, EXOSC5, TBCC, HSPA4, SRP19, RHEB, ACADSB, DDX1, PLS1, ARMC8, SEC24D, RPS12, BLVRA, TRAPPC8, SEC23B, MMUT, ATP6V1C1, AIF1L, DFFA, ZMIZ2, UBE2G1, PDZD11, NLN, PRKCSH, NPLOC4, MAGED2, RAP1GDS1, UPF1, WDR89, VRK1, OSGEP, SAP30BP, LARS2, SF3B1, HNRNPD, TWF1, GLO1, SND1, PSMC6, MTMR2, CBX5, ACAT2, PTBP1, RNF20, TNPO1, OSBPL10, EIF5B, DNM3, TRA2B, METTL3, PPA1, MTPN, NISCH, UBA2, CTPS2, DIAPH1, IPO5, SEC22B, WAPL, CALR, VARS1, GDI2, EIF3E, HK2, OGDH, PDHX, EXOSC2, BAG4, RPS3, NAA50, PHF6, GDI1, DCPH1, DR1, RAC1, USP48, RNMT, IPO4, METTL13, SERPINH1, SNW1, GOLGA3, PGM2L1, ACOT9, RPUSD2, POLA2, GFM1, PDCD6IP, UBE2S, DCXR, SMARCE1, NUDC, CTNNBL1, EIF3I, NECAP1, GTPBP1, MRPS31, POLR2C, THOC3, NANS, RBM14, WDR70, PLEC, BABAM1, NSF, EML4, RPS11, HSPH1, FLNA, SSU72, SCAF11, TSLIG3B, BCLAF1, CIP2A, IQGAP1, ELP1, PCMT1, TAGLN2, ATP1A1, TRIP13, COPE, KPNA6, DSTN, RO60, SIN3A, MTMR12, AK1, PABPN1, AVL9, CARHSP1, AP2B1, CTNNA1, MYG1, THOC6, PSME1, COPA, MRPL53, PDLIM7, RIC8A, KDM2A, HNRNPR, EIF4G3, MCM3, AKR7A2, MPI, PACS1, EIF3B, PRMT3, FSCN1, PTK2, HCFC1, FKBP5, PYCR1, GTF2F2, PAIP2, UBE2K, RPS13, USP24, EIF4G1, MCM5, CLEC16A, TBCD, TSG101, UGDH, IDH3A, NUP37, DAZAP1, MYO1C, PFKL, HDAC2, PUS7L, NUP93, NUMA1, SUCLG1, RRS1, GRK2, CANX, CTDP1, ALMS1, GLOD4, AIMP2, SAE1, DDAH1, U2AF1, CCDC6, USP5, TMPO, GGCT, SHTN1, FHOD1, HSPA9, GAPDH, DCAF15, HMGCL, PRRC2C, BZW1, PRPF4, LYPLAL1, HECTD1, EIF3A, OAT, ARFIP1, DKC1, TACC3, MTHFD1L, KHDC4, SBDS, UBE2H, NUP160, IAH1, ALDOA, TP53RK, PPIL4, NUP62, MYCBP, ANKFY1, ASMTL, AFDN, BCAT2, TTF2, TAF10, EHD4, PPP2R5D, RFC2, YWHAH, LRRC40, IARS2, PUS3, HSPE1-MOB4, HACL1, SNX2, FCHO2, EIF4E, UPF2, SLC4A1AP, PWP1, COPB2, ZFR, CAPN2, PDIA4, ABRACL, HTT, YARS2, RRBP1, UBR4, AGFG1, FASN, TCERG1, EIF3F, GLRX5, SF3B6, HSPA6, RAB3GAP2, RPS14, RALA, AASS, PEA15, ATP6V1B2, TRIM28, SUCLA2, PPIF, MAPK3, ENAH, DARS1, TRNT1, OSTF1, SEC13, NAP1L4, EXOSC7, NUP153, IDH2, RBIS, ACBD3, CAD, MSTO1, FAM50A, WDR46, AHCYL1, WDR26, KIFBP, NSFL1C, ALDH5A1, LGALS3, ETFB, RECQL, MACF1, STAMBP, HINT1, MYO1E, TCP1, PPM1B, CHRAC1, GEMIN5, PTRHD1, GCDH, GLUL, LRPPRC, PLBD2, BIRC6, ENO1, METAP2, MRPS28, CSTF1, BAIAP2L1, CLPP, EIF3L, ZFAND1, UFM1, RPP38, MVK, WDR12, IDH3B, EXOSC4, SMCHD1, IDE, CROCC, NAA20, ABI2, WDR6, PATL1, CNOT9, UROD, AP1B1, NFU1, RAB8A, OGT, MAVS, TIPRL, COMMD9, GAPVD1, RPP30, IFT27, STK3, PUDP, AASDHPPT, GCLM, ALDH9A1, CKAP5, PREP, NSUN2, SRP14, CARM1, MATR3, RPL10, DRG2, HMCES, CNOT10, KIF5B, RBM12, TSR1, GPATCH11, EEF1G, MAP2K1, HIRIP3, TRAP1, PAPOLA, ACTR3, PDIA3, UBR7, TUBB3, SMARCA4, ARMC1, NOP58, HIBADH, NLE1, PMPCA, SYNCRIP, MIER1, PPP2R1A, GRSF1, LANCL2, IPO9, COPS8, GRHPR, SERPINB1, EEF1D, SNRPA1, SKP1, RAB3GAP1, EIF1AX, TAX1BP3, KDM1A, PTER, GBF1, DGLUCY, ARPC5, SH3BGRL2, LUC7L3, SCP2, CLINT1, NCAPH, MYBBP1A, HNRNPC, QTRT1, STAT1, AKR1A1, RHOA, GLB1, TNPO2, TPMT, TXNDC12, SNX6, NRDC, DCTN4, OXSR1, POLR2E, LRRC59, HNRNPF, GFUS, HSP90AA1, CLIC4, PYGB, CNPY2, UBE2O, RAD21, EIF3M, EXOSC1, ELP3, OVCA2, CTSZ, PGM2, NAE1, PTGR2, TCOF1, GORASP2, TAGLN, PYCR2, PGP, ANKMY2, ENOPH1, NAPRT, ERO1A, HNRNPUL1, MCMBP, PRKDC, USP14, BUB3, DHX36, PSMG2, PANK3, NPM3, ELAC2, CNN3, MPST, ECI2, NOB1, UBE4B, EPS15, HNRNPAB, TWF2, TRUB1, WDR1, ECHS1, CLPX, RNASEH2B, GANAB, TBC1D13, BRIX1, DDX42, NAA10, TRMT6, PICALM, LARP1, TOMM70, CCAR2, PFKP, SRP54, LYPLA2, NT5DC2, NAA25, HUWE1, CAP1, NUFIP2, DHX9, GINS4, UBE2C, HEXA, TTI2, TXNL1, MRE11, YTHDF2, NOSIP, ADD1, ARCN1, INTS14, PAFAH1B2, ELOC, SIRT1, ARHGEF7, MTREX, IFT25, ANLN, TIMCC, TFRC, FNBP1L, PGGT1B, ABCF1, CTBP1, ATP6V1G1, PPP2CA, RPL23A, ARF5, ALYREF, SPRYD4, ACTG1, PPP1R7, NT5C2, ADISSP, AHSA1, THUMPD3, IVNS1ABP, AP1G1, NCAPD2, FHL2, TIA1, RBM17, SFSWAP, CIAO1, DDX39B, UBE2M, RPS25, VAC14, LGMN, TSLIG3A, PPP2R2A, ACAA1, RUVBL1, PIN1, FH, PPCS, UBE2Z, RAB5B, DPP9, INTS3, ROCK1, RRM1, ARIH2, SF3B2, RCN2, ERCC6L, OLA1, PPME1, PPP1CC, SBNO1, PYGL, PAFAH1B3, MKLN1, RPA2, RUVBL2, TDP2, CPSF6, PRPF8, SSB, PPP4R3A, SNRNP70, PPP6R1, NIBAN2, PUS7, ACO1, SEC31A, TBCE, C2orf76, AARS1, UBFD1, RAB3D, MRPL49, KHDRBS1, ISG15, PRDX2, EDC4, EIF2S1, UBA3, TXNL4A, TXNDC5, UBL5, RPL19, LUC7L2, ACAA2, IARS1, PAK4, CSDE1, GTF2F1, ZPR1, USO1, GLTP, GFPT1, RPL27A, UBE2A, SUPT6H, MSH2, DLGAP4, ANAPC5, TRMT112, LARS1, NUP58, SRP72, DENR, TUBA4A, PFDN2, STAU1, CDK2, FKBP3, PLOD3, SIRAL1, PSMD5, FIBP, MYD88, NASP, CHD4, CORO1A, BIN1, MVD, NUDCD3, CCT7, FASTKD4, TUBA1C, SERPINB9, UBE3C, VPS45, PDCD6, MAT2B, FKBP4, POLR1B, ACACA, ATP6V1E1, TRAF2, ETF1, NUDT21, UBR2, C1QBP, NUP50, PLAA, UAP1, RCOR1, G6PD, NUP133, PSMC4, SNTB2, PAF1, MCM2, EDC3, CDK5, TRAPPC4, CCT6A, NONO, GINS3, CBL, GPX4, API5, GPT2, PDPR, AP1M1, PEBP1, CBR1, TATDN1, IDI1, CCDC25, PRXL2B, NRBP1, MRPS22, HNRNPA2B1, HAT1, UBQLN4, NEDD4L, IPO8, RBM26, FXR1, GART, YARS1, TSFM, GNPNAT1, IDH1, NHLRC2, PPA2, LZTFL1, GLS, BAG2, EZR, CSK, ILF3, TXNDC17, PPID, RPL28, MORF4L1, CAPRIN1, YWHAG, GPI, RAB35, EXOSC9, G3BP2, HGS, NAMPT, TBL1XR1, RAB14, GCLC, RAB5C, MCCC2, PUF60, TES, GRWD1, EIF2S2, CA2, MSN, PFDN5, RPS15, PPP6R3, WDR5, TFB2M, UNG, CCAR1, BZW2, RRAGC, CIRBP, GMPS, FANCD2, SUPT16H, LMNA, NDUFAB1, SEC23A, ALDH1B1, PSMF1, RWDD1, SWAP70, DPH5, SMG9, CZIB, MINPP1, PRIM2, CSE1L, GSTM1, FKBP2, CUL4B, PLCB3, RPL31, EPB41, SAAL1, SNRPB2, COPB1, HNRNPH1, COPS3, NAA35, BLVRB, PRIM1, AK4, EIF4A1, DCTN6, PCYT1A, MCM7, ERP29, CYRIB, DEK, RALB, CUL2, KPNA4, SNRPD2, HADHB, DPP3, P4HB, USP11, CUL1, XRCC5, HSD17B10, PAAF1, NDUFA2, RTF2, ZFYVE19, COA7, COPS5, GRPEL2, NFATC2IP, PPP4R2, RTRAF, TPR, PDCL3, ILF2, ARL3, ACLY, MVB12A, UNC119B, MTA2, HSPA8, TXLNA, PBK, U2AF2, BKGD, NPM1, FLII, HDHD3, RPP14, OGFOD1, COPS4, SGTA, PES1, BCL10, RBM25, LGALS1, GID8, THOP1, TRIP6, SRRM2, ANXA6, DCUN1D1, SMARCC1, WBP2, EIF2B1, COASY, RAD50, UBE2Q1, GSTO1, RFC4, AIMP1, UBE3A, TIMM13, CRYZ, ATPAF1, XPO7, POLDIP2, CRK, CSTB, AGO2, LYAR, ADPRS, PRPSAP2, SORD, SDF2L1, SEC24C, GOLGA4, PARD3, DCAF1, NUP188, IDH3G, ARPC3, NTPCR, NFYC, RTCA, CNOT1, SRSF4, ARHGDIA, PRKAR1A, SAMHD1, NCAPG, CCNA2, FLNB, ABCE1, AP3D1, POLR2H, VPS25, NUP54, FTO, MNAT1, SNRNP200, HADH, PLCG1, UCHL3, DDX5, PSMD7, EPRS1, GABARAPL2, CUL4A, CASTOR2, RPS6KA1, PMM2, NDUFV1, SRSF10, CHEK1, VTA1, IMPDH2, PPT1, NCKAP1, CAND1, RPRD1B, WDR77, C8orf82, TIPIN, SERPINB6, SMAD4, DBN1, SETD3, TJP1, PTGES2, PARN, ERAP1, GIPC1, RPL22, PRKCD, ACAT1, CUL3, YLPM1, VPS26A, RAP1B, VAPB, KIF21A, SNX12, RNPEP, PSME2, PANK4, NT5DC3, PRPS2, EEF1B2, RANBP2, CAPG, TNPO3, MAPRE1, TRAPPC6B, YWHAB, ACAD8, AKT2, COPS7B, CEP43, MRPS23, DNAJC7, METTL16, S100A13, RBBP9, PFAS, EXOSC6, DDAH2, RPS27, CPNE1, XPNPEP1, TPX2, EPS15L1, RSU1, HK1, CARNMT1, PDS5A, ATG3, NHP2, MAPK1, MYO9B, MRPL2, HSD17B4, RPA3, APEX1, RBM42, APRT, RPL3, HDAC7, NUTF2, PEF1, XPOT, LYPLA1, MYDGF, PAFAH1B1, RBBP4, PHAX, FDXR, DDB1, CAPZB, XRCC6, ACTN1, UBL4A, DIP2B, EHD1, TUBB, LCP1, PPIB, ETFA, GSK3B, NUDT1, SUCLG2, PPP4R1, PARP1, PSMC5, UMPS, IVD, ACOT7, SURF6, PPP1R10, PRRC1, METAP1, FEN1, POLA1, CDC42BPB, RPS9, MIPEP, CTCF, RMDN1, EEF2, NARS1, LRBA, SGTB, UGGT1, NQO1, HSP90B1, MIEN1, NAPA, NDUFA5, MAPRE2, STRAP, HELLS, PPP2R1B, UBQLN1, USP8, PSMD11, PDCD10, FECH, DYNC1LI1, ACO2, PTPN11, RNF114, AIP, ELP2, ADAR, NFS1, SUGT1, CHAMP1, CACYBP, WARS1, GPKOW, TTC4, EIF3G, ANXA11, CMBL, SH3BGRL3, ARRB2, PAK1, S100A10, TELO2, CIAPIN1, CRYZL1, RCC1, EFHD2, CPOX, RABGGTB, SHMT2, MRPL4, NUP88, NBN, SART1, COPS2, SPR, DUS3L, ADO, CAPNS1, EIF2AK2, DHFR, DARS2, NUP98, EIF4H, SPTBN1, OPA1, ALDH6A1, CNN2, ANXA4, RANBP1, CTNND1, GLMN, RPS7, FBXL18, ATP6V1H, IWS1, PSMD8, GET3, CSTF3, COLGALT1, AAMP, CBR3, NAP1L1, SF3B4, SNRNP40, AKT1S1, UBE2L3, ACADVL, RPS2, PDP1, NUCLEOLIN, GINS2, POLDIP3, RPS20, DUSP3, GMFB, CBX1, AP3M1, PTGR1, MAD2L1, PITPNA, PSMD12, PSMD10, GCN1, CCT8, DYNC1H1, CAB39, FANCI, NUBP1, PDIA6, NDUFV2, STAG2, CNOT2, SURF2, SUPV3L1, CPSF1, CTPS1, PRDX6, MDH2, TRMT5, SH3BP1, PSAT1, ARL8A, TCEA1, TRIM25, CCDC43, PPM1G, OTUD4, HSPA5, SNX3, LONP1, MTHFD2, CPSF3, AMPD2, NUDT16L1, PKM, UTP25, GIT1, VPS4B, NUDCD2, CSTF2T, RPS17, QRICH1, SF3A1, PFN2, PRMT5, ABHD10, IPO7, HBS1L, MAPK14, ADK, TAB1, SMARCA5, LRRC57, PCYT2, INTS9, LSM14A, RPL11, XPO5, BCCIP, KIF2A, ADRM1, EIF3H, ADSS2, ME2, ELOB, HEBP2, MAP2K3, STXBP2, SMS, LRRC47, ACADM, PCNA, MAGOHB, PEPD, MEMO1, RPS16, HSPBP1, PNO1, DRAP1, SRSF6, PAXX, ARFGEF1, EIF6, EIF5, CRABP2, ARF1, SORBS3, PDE12, NHEJ1, ANP32A, ARF4, SF3A2, PPP1R8, DNAJA2, UGP2, RAB1A, CCNK, CCNB1, PRKCI, GMPPB, NT5DC1, GMDS, RPS24, RANBP3, RPL23, SAR1A, VCL, DBR1, POLR1C, GBE1, TMOD3, CDC37, CTSD, TACO1, PGK1, DUT, RBM39, CRKL, RAB7A, CORO1C, POLR2G, CCT3, WDR18, HERC4, SRRM1, AK3, PAK1IP1, TALDO1, HARS1, KPNA2, SFPQ, SCRIB, SUMO1, PRMT1, NCDN, TPI1, USP10, UCK2, PRPF40A, C1orf35, POLR2L, ANP32B, PREPL, TPP2, SUMF2, HNRNPK, SMU1, CUL5, THRAP3, UBE2E3, MRPL1, STAM, RPL5, HTATSF1, TBC1D15, NAXE, FKBP10, TRIM33, SKIC8, RBBP7, YWHAZ, OXCT1, CLIP1, COPS7A, ORC3, ALDH2, COTL1, RNH1, RASA1, CTSL, SNX1, DHX38, PGAM1, COPS6, MTHFD1, SRFBP1, TXNDC9, DCUN1D5, PRPSAP1, HIP1, MAP2K4, YWHAQ, FBXO22, PPP6C, CCS, SF3A3, DLAT, GYS1, ALDH7A1, C2orf69, ZC3H15, PSMD4, VCP, DPYSL5, THG1L, STAM2, SLIRP, TIGAR, VPS35, NUDT9, TRAFD1, BCKDHA, PAK2, PSMD1, NUP107, XPO1, DDX19A, DNAAF5, PGD, PITRM1, DNAJA1, SLK, HLCS, HDLBP, DYNC1LI2, RIOK1, CERT1, PDHB, POMP, UBE2T, GPN3, NMD3, WASF2, HNRNPA3, ESD, CHML, KLC1, VPS29, NOP56, TRIM21, NOLC1, CHORDC1, GSPT2, CFL1, ZNF622, FADD, CDC123, EIF3K, UCHL5, TIMM44, OGA, PABPC4, POP7, ARPC2, VBP1, DHX15, KPNB1, PSMC1, STAT3, OTUD6B, SART3, MGME1, CELF1, RPL37, WASL, MYH9, PHGDH, HNRNPU, H4C1, MED20, PRPF3, RAB21, DHX16, EFTUD2, CARS1, SNAPIN, GALM, PDLIM5, ARAP1, POLD1, DECR1, WDR82, TRMT1, KPNA3, HMGCS1, GNE, GAA, PPWD1, C5orf22, YTHDF3, AKT1, BUD31, PAPSS1, PNPT1, MCM6, SMC1A, DNAJC2, EIF3J, RPRD1A, SNX5, CTSC, NPEPPS, PGM3, MRPS35, GRB2, TPT1, IST1, YKT6, POLR2A, GNS, DDX6, SUB1, PPIA, HSPA4L, CMSS1, ACTR2, SCLY, ACOT13, CORO1B, TBCB, PDHA1, CAPZA2, DFFB, MYH14, XPO4, PSMD14, FABP5, FAF1, DDI2, CWF19L1, AP3B1, RPS15A, HNRNPM, PSMD3, TARS1, PTPA, PSMC3, NAGK, CCT2, UBXN7, DTYMK, TOLLIP, HEXB, METTL1, PSMC2, PA2G4, CDC73, CTSA, PSPC1, DCTN3, DNAJB1, ITPK1, RPS3A, PRDX1, QNG1, CD2AP, ACSL4, CHID1, CAPN1, MAT2A, BAG5, NOP2, FNTA, SRRT, SNX27, ASNS, LEO1, EIF2B2, TP53I3, GPHN, LIMS1, MRI1, HEATR3, USP47, UBLCP1, AIFM1, RSL1D1, ATXN2L, LANCL1, STK26, UBA6, PDXK, CALB1, ECH1, C11orf68, CAP2, SRI, CNOT3, SMC3, ANXA7, NEK9, MSH6, GALE, BOLA2, MAP1S, AP3S1, MDH1, NUDT2, COPZ1, MRPS33, WDR4, GMPPA, TTC9C, EIF2A, UFD1, MCM4, PAIP1, DNM1L, WDHD1, TPRKB, G3BP1, CALB2, PDCD4, UBE2D3, PLS3, LSM12, CHMP2A, SF3B3, FARSA, PCBP2, CLUH, PUS1, SNU13, PTGES3, TUFM, AP2M1, PCK2, FARSB, AP2A1, PRDX5, EMG1, RIPK1, ARHGAP1, ILK, CARS2, SEC23IP, BRD3, STXBP1, QTRT2, PPIL1, SPAG7, ELMO2, PPP1CB, COMMD4, RANGAP1, PPP3CA, RAB10, TRMT10C, FDPS, DYNLL1, SH3GLB2, TUBB4B, ACTN4, DRG1, KARS1, GGA1, THUMPD1, ZNF207, EXOSC8, CFAP298, RTF1, ATXN2, SMYD5, LCMT1, ADH5, SPTAN1, HSPA14, HSP90AB1, RCC2, ATP5F1C, CBX3, PPP2CB, DCTN2, PCBP1, TIAL1, ALDH18A1, ALDH16A1, NELFA, CYFIP1, ELAVL1, EPB41L2, SCO1, PMPCB, PELP1, NT5C, TCAF1, NOP10, DUSP23, GLA, ACTL6A, STIP1, SMC4, SAP18, KIF1A, TTLL12, RPS23, TDP1, PALLD, CDC37L1, RPS18, GET4, ACTR1A, GSTP1, HYPK, ARG2, LIG1, DYNC1I2, CS, MRTO4, DDX46, BAIAP2, RPSA, CHAF1B, CLIC1, CLTC, GATAD2A, SOS1, S100A16, CWC27, NTMT1, TXLNG, CSNK2A2, PGLS, MRPL39, HNRNPL, POLR3C, HDAC1, LTA4H, ATXN10, SNRPE, REPS1, DNMT1, CPNE3, RARS1, RPS5, QDPR, RTCB, PPP1R12A, CTBP2, ACP1, USP15, PRDX3, EIF1, TSN, PPIH, DNM2, UFC1, RPL21, BROX, GALK1, TOMM34, CHMP1B, NIPSNAP1, ERP44, PSMD6, MESD, PPP5C, RABEP1, ADI1, UNC45A, SMC2, EIF2B4, MCTS1, SPAG9, XRN2, ALDH4A1, GRPEL1, CFL2, AGL, ANP32E, GNL1, RB1, RACK1, MYL6, MYO6, TP53BP1, NUDT4, DIMT1, CDC42, WNK1, EPN2, SMARCC2, FASTKD2, SRSF11, OSBP, USP39, EIF3D, TTC39C, GPS1, AHCY, CHURC1-FNTB, UBE2I, NCBP1, UBXN1, STUB1, ANXA5, NUP85, SCAF4, DHPS, POLR2B, KIF11, NMT1, CLNS1A, RTN4, UBE2L6, IRGQ, CAPZA1, PSPH, EIF4A3, TRIP10, NUP205, NUDT15, SDHA, PRPF31, RPA1, RPS8
Column: 41467_2021_26879_MOESM6_ESM.xlsx-Table_3-2-Gene_names
Caption: in the transition analysis (Fig. 2e) and an outlier in the progression analysis (Fig. **3**)  Supplementary Dataset 3

Paper: PMC8590018 (part 3 of 4)
